Paper: PMC11088282
Source: Rummagene, which extracts columns of genes from supplementary tables. Genes are given as human symbols even where the study used another organism, and not in the table's order.

Column: txae066.nxml-Table_3-Gene; txae066.nxml-Table_4-Gene
Genes (7): CAPN1, CAST, CTSG, DGAT1, FABP4, RORC, TG
